Paper: PMC8163771
Source: Rummagene, which extracts columns of genes from supplementary tables. Genes are given as human symbols even where the study used another organism, and not in the table's order.

Column: 41467_2021_23331_MOESM5_ESM.xlsx-Sheet1-Supplementary_Data_2_Adenosine_signature_in_human_CAR_T_cells
Caption: Having established that CRISPR/Cas9-mediated A**2**  Supplementary Data 2
Genes (71): ABLIM1, ADAT2, ARG2, ARHGAP31, ARRDC3, BCL2A1, BIRC3, CCL1, CCL3, CCL4, CCND1, CD69, CD70, CD83, CEP112, CHTF18, CRIM1, CRTAM, CSF1, CXCL9, CXXC5, DPF3, DUSP2, EGR2, EPHB3, FAM20C, FEZ1, FGF2, FILIP1L, FOXP3, FTH1, GBP1, GFOD1, HAPLN3, HIVEP3, HK2, IER3, IFNG, IL21R, INHBA, IRF8, KCNAB3, LTA, MATK, MB, MFSD2A, MPZL2, NEK6, NFKBIA, NTRK1, NTRK2, OAS1, P2RX5, PDCD2L, PLK3, PPFIBP1, RGS1, RGS16, SEMA4A, SEMA7A, SH3YL1, SLC14A1, SLC7A5, SPAG4, SPSB1, THBS1, TNFRSF9, TRAF4, XCL1, XCL2, XIRP1
